Paper: PMC8218609
Source: Rummagene, which extracts columns of genes from supplementary tables. Genes are given as human symbols even where the study used another organism, and not in the table's order.

Column: v1.xml-Table_1-Gene
Genes (19): KDM5A, CDH1, KDM1A, KAT6B, BCL2, NFIB, CAV1, CREBBP, ASCL1, BRD4, POU2F3, FHIT, MGMT, CDH13, ASXL3, DNMT1, EZH2, BAP1, EP300
